Gene lists read by software from the paper's tables and supplementary files (Rummagene). Names were converted to human gene symbols, whatever the organism studied; row order is not kept.

Genes (31): ADGRV1, ASTN2, AUTS2, AXDND1, BRINP3, CAP2, CATSPER3, CDH12, CFAP299, CNTN5, CNTNAP2, COL19A1, CSGALNACT1, CTNNA3, DIRAS3, DLG2, IL1RAP, LPAR1, LRRIQ3, NOD1, SCLT1, SEC23IP, STAG1, STK32B, SVEP1, THOC1, TLL1, TLN2, TMEM245, TNNI3K, ZBTB20
Column: dvad010.nxml-Table_2-Gene_ID

Paper: PMC10944287
